Paper: PMC2909916
Gene lists read by software from the paper's tables and supplementary files (Rummagene). Names were converted to human gene symbols, whatever the organism studied; row order is not kept.

Column: pone.0011794.s004.xls-Sheet1-Unnamed_4
Caption: microRNAs (Figure 6). A list of putative feed-forward relationships can be found in Supplementary **Table S4**  The List of STAT1-targeting genes that are also predicted targets of 37 STAT1-targeting microRNAs(0.46 MB XLS)  Click here for additional data file
Genes (1259): CASP2, TTC31, ZNF282, RALBP1, CREBL2, CTSC, SH3RF1, ANKHD1, NAMPT, FAM114A2, TIGD6, SMG7, BAZ2A, SSTR1, CTSA, DYRK1A, NRBP1, PTGER4, PIM2, SNAP25, KCTD13, SOWAHC, MTUS2, SNX17, DENND4B, GALNT10, BCL2L12, RAB14, EFR3A, USP15, DKK1, PRTG, UBE2B, SMG6, TRIP11, CENPQ, LNPEP, NDFIP2, REPS1, CHURC1, PAFAH2, CDON, NUMB, PDCD7, SRRM2, HEY1, PTPN11, PDCD6, ITFG1, TEX261, SIPA1L3, ANAPC15, KCTD2, PML, TCF12, HNRNPD, HBEGF, HDLBP, CSRP2, ERGIC2, PBRM1, CDC50A, ZNF267, ITGB8, TIMP2, TCF19, GPAM, ARF6, OSGIN2, RAB13, MYO10, TXLNA, PAIP1, ZNF24, NFIB, UBE2R2, SERBP1, ZNF367, HSPE1, C1GALT1, CAND1, MOB4, CNOT8, SIAH1, NUP210, TIMM17B, LLGL2, ARHGAP19, SKAP2, CEP44, LMO4, GATAD2A, KLF3, LYPLA1, PPP2R5E, SMC1A, SEMA3A, FOSL1, YIPF5, NFATC2IP, MITF, CELF1, HAS2, CDKN1A, BICRA, CNIH1, DNAJA2, USP28, FBXO31, SLC29A2, NRBF2, H2BC15, ATG14, ORMDL1, CEP170, NOX4, PPARGC1A, SMUG1, TGDS, HIF3A, ACO1, SPRYD4, PDSS2, MAMDC2, DNM2, EHMT2, ZNF473, RPN2, FEM1C, PEX5, GRAMD2B, BCL9, MAP3K1, CHAMP1, HEXA, PLD1, TAF4B, NR1H2, PDE11A, GLRX, PPHLN1, SLC20A2, MYO1B, ACTR3, MTPN, CNEP1R1, SLC7A2, MFAP3, ZNF398, STK35, ERGIC1, RHOC, SLC44A1, ZNF112, ARL4A, TBC1D20, MFAP3L, MMP2, CCL2, NOTCH1, PPIF, RBL2, PAPOLA, RFC3, RAB12, MAP2K4, NSD3, ABL2, BNIP2, GALNT7, ITGAV, LATS2, BAZ1B, SHC1, CCNA2, ITGA2, ACTRT3, FAM168A, RNF145, PPP6C, CAST, BRWD3, MTMR2, ZFP36, JPT1, APBB3, ZFYVE16, ARID5B, SLC39A13, ROBO1, PTPRE, YAF2, LRRC58, CSNK1G1, TRAPPC3, AMOTL1, CDCA7L, TRIM37, PPP6R1, CYP1B1, PDK1, IMPACT, NYAP2, EFNA1, NDST2, RALA, RANBP2, ACTA2, RUVBL2, CYB5B, ACVR2B, TMUB2, QTMAN, FGL1, BMPR1A, RNF216, GOLGA3, COX7B, KCTD16, PPME1, MNT, ZMYM3, HOXB6, RUNX1, ZC3H4, CDC14B, USP3, SMARCE1, DEPDC1B, SETX, GSE1, ANKRD13C, SRP54, MORF4L2, PNISR, ERBB4, RNF10, DUSP22, ADRB3, CDYL, CIC, POLR2H, VPS54, TXNIP, DNAJB12, EZH2, NR6A1, TMEM161B, ZNF592, AGO2, SMC6, SLC7A6OS, PRR3, PPIL1, CYCS, IFI44L, RAD50, STAT2, VEZT, RUFY1, RBM47, GBF1, GCNT2, IRF2BPL, SUCO, NUDT13, PHTF2, FBXO36, HDAC2, BDP1, PSMA1, DHCR24, PMEPA1, H2BC21, ARF3, U2SURP, B4GALNT1, ANK3, RFXAP, RBM39, MIDEAS, PTPRK, PLPP6, TNKS2, UBE2D4, TSC1, DDAH1, SEZ6L2, SGK3, CCNJ, TOP1, CSNK1G3, RBL1, RNF40, IKZF2, LITAF, NEGR1, LIN54, HDAC4, SH2D4A, ABCB9, MAP3K5, IDH1, ADAMTS6, SMIM14, VPS13D, AMN1, HIPK3, TCIM, ZNF331, RPGRIP1L, SPHK2, STX12, BCL2, RAB11A, PTDSS1, ATG16L1, SCP2, MYLIP, MCL1, RAPH1, WTAP, ITPR1, ZBTB10, ZC3H3, HNRNPA2B1, STAT3, JAK2, PLK2, ITSN2, DDI2, TTC39C, PDE4B, SSR1, NLRC5, CHEK1, TSKU, PTDSS2, MAN1A1, OTUD7B, IMPDH1, TARDBP, BCAT2, C2orf42, AGO3, APC, XRN1, SFXN4, USP42, IFNAR1, MAPKBP1, GET3, HS2ST1, ORAI1, JOSD1, FKBP14, FAM3C, H2AC25, RHOT1, TNFSF9, FBXO33, TGOLN2, CREM, EPB41L4A, RAB3IL1, PFKFB2, DDX42, TBC1D22A, CAAP1, TMEM126B, HDAC7, SYBU, MAP4, SGTB, VRK3, SPTBN1, HMGN1, MTMR12, MRRF, RCBTB1, DLAT, ASXL2, ZCCHC2, POLQ, DIMT1, NIP7, BLCAP, NBEAL1, SEC24A, SGCB, MTHFR, MXI1, PPP1R3D, EIF4E, SEC24C, LRP6, TBX6, ADPGK, PRAF2, DPP3, TAOK1, FAM20B, ADO, NUFIP2, PTBP3, CCNC, RNF7, GOSR2, RNF44, NHS, ASXL1, ARMCX3, NMT1, IPO8, AK3, BTBD7, CCNL1, NET1, FUNDC2, ZBTB41, MTUS1, BZW1, OAF, TRIM46, SPTSSA, ACTG1, USP24, SEH1L, UBE2W, FREM2, ZFP36L2, STAG1, BRCA1, ACTR1A, DDX21, CCDC117, TRIP12, PIP5K1A, TAF15, PTPN12, CDCA7, DCP2, STXBP4, AKAP12, UGDH, MET, H3C6, GATA2, HMGCR, CD164, PRSS22, RAB5A, NR4A2, LARP4, ANKRD22, TEC, ZBTB34, ZFAND3, H3C2, FZD10, IRF2, NABP1, LMNA, TIA1, AKAP13, CDC42SE1, XPO4, NUP153, SERTAD3, KDSR, LDLR, SRGAP1, SMAD6, TMEM47, TMEM106B, ATXN1, NFKBIZ, NUBPL, EMP1, MLX, URGCP, C1orf198, ANKRD28, PDGFB, EIF4A2, MSX2, TMC7, SLC26A4, DNAJB1, GAS2L1, STRN3, CTDSPL2, PHACTR2, ZCCHC10, FNDC3A, MKRN2, SLC30A7, PHB1, ARFGEF1, CCDC68, AARS2, RB1CC1, PPM1H, PARVA, COPS2, GSPT1, SMOC1, WDR20, H2AC15, PTGES3, MORC3, EIF1AD, MAPK8IP3, UNC50, SLC7A11, PPP4R3A, TMED7, PCLO, NHSL3, ZFAND5, STX17, BANP, STK24, THAP2, HNMT, B3GAT3, B3GALNT2, SNX16, LUC7L2, OTUD5, INTS6, POLA1, PRKAB2, SYS1, RNF19A, RALB, DIAPH2, ATG4A, NCBP3, JPH2, PDAP1, WDR36, CASP7, VCL, CALM2, TBC1D5, NREP, MTHFD2, EHBP1, PRPF40A, BAK1, RAB30, DUSP1, SLC25A24, CNNM2, CUL3, SNAP29, FBXW11, UBE3B, ATG13, CAPRIN1, FAM53C, NDUFS1, SP2, GNB4, DTL, WASL, H2BC26, M6PR, CD59, RMND5A, LAMA3, ZFP30, PRRT2, NR1H3, EEA1, CACFD1, ANKS1A, HAS3, AFF4, SYT1, TCERG1, SOCS3, TRAPPC14, CCDC6, TBC1D15, CGGBP1, ZEB1, MAF1, ZNF354A, RAB5B, ABHD5, SMG1, PSAT1, WSB1, LASP1, FAM217B, LSM14B, NFIA, ADAT2, SNRPA1, CAPZA2, ARHGEF7, GRAMD1A, TOR1AIP1, CHKA, SCYL3, FOXO1, DUSP11, TTC13, PSMG1, CABLES2, NKAPD1, BPNT2, SLC25A44, FHIP2A, ERMP1, GMFB, CASKIN2, CSF1, SUCLG2, UHMK1, SLC17A6, CCDC47, KLHL12, SUSD6, DNAJC16, MAPK14, PDCD1LG2, CHRAC1, NR4A3, RANBP10, FIZ1, GGPS1, POLR2D, SCAF11, TSNAX, AURKA, PLXNA2, FRS2, HOXA5, ADAR, RALGDS, TMEM143, ALKBH5, RAMAC, HCFC1, PIM1, MON2, PPP6R2, HBP1, POM121C, PSIP1, CAMTA1, BTG2, AKT2, HYCC2, RAB27A, SEC23IP, COL9A3, OXR1, PTP4A1, ABI2, PDE12, CITED2, FBXO46, NF2, RTF1, IBTK, ANP32E, IRF9, APAF1, PRADC1, RBBP6, CREBZF, UBLCP1, LAMP1, ATP13A1, SERP1, SRSF7, VPS45, RIGI, MAP1LC3B, HMGN4, KCNIP4, FZD5, GCLM, ASPH, IRF1, MOB3B, IL1RAP, G6PD, CNTNAP1, FBXO30, GRPEL2, CDR2L, TLK1, RNF141, FOXP4, COA4, DIS3, PAXBP1, PACS1, RER1, GXYLT1, NUS1, SPRED2, ARHGAP1, REV3L, MARK1, LRRC59, KLHL20, NIPBL, RNF166, PTTG1IP, CYB561D1, SLTM, KAT6A, AGPAT3, ATAD2B, CEBPD, KPNA1, HPS3, NPTN, TMEFF2, HOXB7, JMY, CITED4, TSPAN4, E2F8, ZC3H7B, NAA15, ACBD5, PIAS3, TSG101, UGCG, DNAJB9, CYRIB, UBE2H, CALD1, CFAP418, PLCL1, PUS7L, ABL1, STAM2, MBOAT1, PLEKHJ1, AHI1, DNAJC5B, SMARCC1, RHOBTB1, MCMBP, NCOA4, SMIM8, CANX, SLC9A6, G6PC3, ZFHX3, WARS2, C6orf47, ETNK1, CRKL, USO1, AFAP1L1, EPC2, SLC12A2, ZNF200, STING1, UBE2Q1, C11orf58, USP9X, ATAD2, SOX12, BLOC1S6, BRF2, PPTC7, SLC39A1, MBTD1, CLIC4, AMOTL2, SGPP1, PPP1R15B, AFG1L, ZNF689, NOCT, PDZK1IP1, NSG2, MFHAS1, SMCO4, GNB2, GNAL, PICALM, TRIM44, SHOC2, RNF214, DUSP6, ILF3, MAGI3, RASA1, DUSP19, SREK1IP1, SON, SUMF1, AIDA, B4GALT5, PURB, TOM1L1, TBC1D9, SLC71A1, RAP1A, ABCE1, PLAA, PEG10, SH3BGR, CAP1, TMEM165, RGS2, COX7A2L, RB1, VAMP4, NDRG1, VCPIP1, GOLPH3, PGK1, H2AC6, ZC2HC1C, MICAL3, NFX1, NAGPA, SGK1, XTBD1, ANXA7, TMEM9B, SBF2, SRXN1, FAM120A, FAABTP, RHOBTB3, COG3, KRAS, MYNN, AP3S2, MEF2D, SOCS7, APOLD1, HIBADH, DMD, CCT6A, TMEM87A, ZFX, USP1, RBM12B, SMCR8, KLF10, IQGAP1, RDX, KIF2A, CRK, SLC31A2, ZBTB9, PRMT2IP, TPH2, LIN9, HNRNPUL1, ACADSB, H2AC20, PPM1K, NADK2, PWWP2A, DOCK5, FERRY3, SOCS1, CLCN6, DPP8, PDCD4, SPTLC1, CUL5, BCL2L2, ORMDL3, OGT, ZFAND4, AP1G1, PPP1R3B, PEX13, NBL1, PROSER1, SLC9A1, NCOA3, TMEM243, SASH1, CAVIN2, MRPL50, FAM76B, ARL2BP, SOX4, ARHGDIA, PTAR1, ERCC6, SLC41A1, UBFD1, TEP1, PRC1, AGGF1, FRYL, CLTC, TRAPPC8, PLSCR4, WDR44, NHLRC3, SPAST, UBE2G2, GTF2B, FBLN5, DICER1, YTHDF1, ZFP62, SECISBP2, RUNDC1, DIAPH1, LIFR, SEPHS2, PPP1R12C, RBBP5, SCN1A, GUCD1, ZNFX1, KSR1, ATP11C, CEMIP2, ARL13B, DLX1, CEP57, ARRDC3, ERBIN, TRAF4, ICE1, PHACTR4, SYDE1, PREX1, PROM1, ASRGL1, ARFGEF2, ANKRD17, C9orf40, ZDHHC6, MED13, ADIPOR1, IVNS1ABP, NCOA7, ARID3A, PPP1R13L, LRP10, PYGO2, IL12B, HELZ, UTP15, DVL2, ATL3, LSM11, DDIT3, CPEB3, STYK1, CELF3, MAT2B, TMEM68, MAPKAP1, ARMH3, ZNRF1, ANKMY2, TUSC3, UBE2D1, ATF3, ABLIM1, TNPO1, EFCAB14, GIPC1, MATCAP2, CRAT, AKIRIN1, NECAP1, DZIP1L, HSPD1, BZW2, OSER1, TXNRD1, TM9SF4, ATG4C, ARF1, PTK2B, SYVN1, TTPAL, QSOX2, KIAA0232, OTULIN, ZBTB11, PDHX, CPED1, IL13RA1, SLC25A16, ZC3H6, EDN1, NECTIN2, CORO1C, SNX13, SNX1, SEMA4B, DIXDC1, NCBP1, CENPP, PANK3, EHD1, CISH, SLC35C1, UHRF1, CDC37L1, MAPRE1, TMOD3, TBL1XR1, THBS1, DDX5, UBR1, MED17, ARL5A, RBM27, DEDD, OSBPL10, XK, CFL2, DCUN1D3, ASB7, FOXN2, BIRC6, DCUN1D2, ENSA, GLCCI1, REV1, DHX15, INSIG1, KLF5, CBX3, MYCL, PROCR, LGALSL, NR1D2, ANKRD11, COQ2, MAP6D1, MAP3K14, MYADM, NETO2, TENM2, ZMAT3, ACBD4, WIPF1, HOXA13, SPRING1, AUP1, BCAP29, AP1AR, TMEM38B, ATP8B4, PHF21A, BCL3, XPR1, PRRC2C, BTAF1, FGD6, RDH10, PISD, PMPCB, RICTOR, KLHL18, AP4E1, PGGT1B, MED29, EPG5, ZNF277, RIC8B, PRKCD, TCEANC2, HNRNPF, CHMP2B, PHF8, NR3C1, POLK, DNAJC13, XPNPEP3, RAD23B, DGAT2, LRRC57, PFKP, HDAC8, USP32, COMMD7, GNG12, ING1, RSBN1L, POLR3G, NAPEPLD, GAPVD1, CEP63, ST7L, RAPGEF6, SFSWAP, ATMIN, CHUK, MRTFA, CAPNS1, HBS1L, HIVEP2, ZBTB14, ANKRD46, MEIS2, FCHO2, CLDN12, UVRAG, H2AC4, TRIM7, ETV6, DDX52, STX5, ZRANB2, FAM216A, SNX5, PDCD10, RAB20, SEC22B, S100PBP, BMPR2, TICAM2, FASTK, HRH1, KMT2E, HNRNPK, SRI, CCDC82, BEST3, FUBP1, MAP3K8, DYNLT3, SUDS3, PDE3A, CTNND1, PTPA, KMT2C, ZDHHC9, SLC61A1, TMC5, FNDC3B, CEP250, DDIT4, MAP4K3, VTI1A, SNX18, GOLGA1, PRELID2, NEK3, MICOS10, TIPRL, AJUBA, DCP1A, RIMS3, CUL4A, RNF38, RPS6KA4, HECA, LPGAT1, ABHD13, BECN1, CHRNA5, ARB2A, NME7, CCPG1, LMO7, PALS1, C21orf91, ANKRD40, SLC37A1, TNXB, RTN4, TAB3, RNF169, LPIN1, NDUFS4, PLA2G3, YARS1, CEP135, RRP15, RAB33B, TGIF1, SORBS1, RANBP6, SOCS4, BCLAF1, HSPA2, UGP2, TNFRSF19, ATXN7, POM121, TBK1, DOCK4, MID1IP1, CA13, FAM120C, ARID2, DDX19B, ZNF655, EIF2S3, SRP19, OSMR, TERF2, TSN, FUBP3, GFM1, UBP1, ADM, RARA, FOXJ3, HMGB1, CAPN7, SGPL1, ZFYVE26, NRP1, TWF1, CNOT2, ARID4B, TTBK2, MLLT10, UEVLD, KATNBL1, FRAT1, LENG9, LRRC8A, FRA10AC1, TMEM267, SLC16A6, HM13, PPARG, YWHAG, EIF2S2, MAN2A1, SEPHS1, PFKFB3, RMI1, VCF1, SLC33A1, KCTD10, SLC35A1, TRIB1, KAT6B, MTNAP1, PSD, MAT2A, MFN2, STX16, N4BP2L2, MOB3C, CCND3, FLOT1
